Paper: PMC7173964
Source: Rummagene, which extracts columns of genes from supplementary tables. Genes are given as human symbols even where the study used another organism, and not in the table's order.

Column: elife-53518-supp1.xlsx-LALv1B_group-Unnamed_0; elife-53518-supp2.xlsx-LALv1_annotation_N-_type-Group
Caption: sequence based on the recovery window of each neuron type (Figure 1—source data 1; **Supplementary file 1**)  Lists of annotated neuron types/groups and their sample numbers recovered from serial 2-hr windows for each of the 25 Vnd hemilineages
Genes (5): ATP8A2, PSEN1, PSEN2, TFF2, VHLL
